Paper: PMC8933915 (part 7 of 7)
Source: Rummagene, which extracts columns of genes from supplementary tables. Genes are given as human symbols even where the study used another organism, and not in the table's order.

Column: 12935_2022_2542_MOESM8_ESM.xlsx-unique_genes_MCF7_MET_vs_CTR-SAM
Genes (108): ZNF217 DTNA PDE9A WSB1 S100P SESN1 TTC39B ACTA2 PCMTD1 RNF152 DIAPH2 IRF2BP2 BTN2A2 ERMP1 OPTN SLC46A3 YPEL3 NOVA1 DUSP10 MBNL2 TPCN1 CCDC186 ZMAT3 PCDH1 SENP7 ELF5 ZNF516 CSNK2A2 MXI1 CEACAM6 SLC35D2 CHD2 LAMC1 TSPAN31 TPP1 MAP1LC3B PLD1 CDKL2 LDAF1 CLDN4 BNIPL JUND C14orf132 GPR137B TMPRSS2 VAT1 FOXN3 HYKK S100A14 PLXDC1 ENPP5 CAPN2 CHST11 GPX8 PGM5 GPR37L1 RFX3 CEP295NL AGO4 FBXL20 RHOC YPEL5 UGT2B15 DRAM2 FBXL2 SBF2 C9orf85 FAM171B QPRT ABCG1 ACSL1 ANXA9 OGA ENTPD1 HNMT CD44 HBP1 ZNF224 CCNG1 CEACAM5 ACSF2 LMBRD1 CALCOCO1 NOA1 UCP2 BDKRB2 EPAS1 LCP1 GSN SLC49A4 KDM7A ADPRM RAB29 GDPD1 BTN3A2 MR1 PHF21A CLEC7A TCP11L2 NTN4 KLHL24 DBP SELENOP BTG2 IGBP1 GRIP1 SYF2 ZFAND3

Column: 12935_2022_2542_MOESM8_ESM.xlsx-unique_genes_MCF7_MET_vs_CTR-Unnamed_26
Genes (121): WDR62 MRPL49 SGK3 EXO1 PSMC3IP RNASEH2A TRAIP E2F8 TOMM40 PRKAR1B TFF3 HMMR HMGB3 ZWINT TFF1 HMBS FANCD2 FAM111B SUV39H1 SPC25 NCAPG REEP1 GINS3 TIMM50 TOE1 OLFM1 GTSE1 CDCA3 CDC6 IL20 MKI67 DSN1 CDC25A CRELD2 BUB1 HSPH1 TCF19 BRI3BP DEPDC1 DDX56 ELOVL4 CNIH2 KIF20A UBE2S DNAJA1 DDX39A LANCL2 RTKN2 ESCO2 PMP22 PCDHGC3 UHRF1 NUDC KIF2C RPA2 MMP16 CENPI NDUFA6 CBX5 COQ2 MPDU1 CENPF MAD2L1 FTSJ1 USP11 NOP16 USP5 TFIP11 POLE4 GUCY1A2 BORCS7 ARHGEF39 CDC45 SKP2 CENPN KIFC1 NCOA5 EFEMP1 E2F2 BRCA1 LRR1 FBXO5 SFXN2 GNL2 CCNE2 LRRN1 PLK1 SFPQ GINS2 TIMELESS DDIAS NCAPG2 SNRNP25 E2F7 STC1 NUBP1 POGLUT1 TEX30 GAL ATF5 AADAT FNTB CEP15 RRM2 CCL2 POGLUT2 PDCL3 NDC80 SHCBP1 CCNF MCM10 CLSPN KIF22 PADI2 NR5A2 LMNB1 NCAPH CCNA2 GINS1 RBM14 KIF4A

Column: 12935_2022_2542_MOESM8_ESM.xlsx-unique_genes_MCF7_GS_vs_CTR-TAC
Genes (595): ABCC11 SLC35E2B IFT140 DET1 DPH6 PRSS16 TMEM39A ELP2 TRIM16 ABCC2 NEU1 SLC67A1 SLC39A14 MAN2B2 BHLHE40 TNFRSF10B NPY1R ITPKC INPP4B PHACTR2 TEF UGDH PRNP DUSP4 MPPED2 FLCN GLI3 TNS2 PDIA3 PLEKHG4 TMEM231 ATOSA ZNF223 ERN1 FYN FYB2 CYP4F11 TRANK1 RNF125 VEPH1 MEF2A XPOT PTK2B EIF3L ZNF568 PLEKHH2 HPS4 LRRC8C EPHX1 HYOU1 MTMR7 DCP1B ARHGEF38 GZF1 LPP SIL1 SPIRE1 MOB3A ATP8B1 CIART CNNM2 TMEM238 CDV3 UBE2E1 DCBLD2 CLN6 FOSL1 TMEM45B CCDC174 EEIG1 CLIP4 DEPTOR TMEM182 SH3BP2 SLC9A1 SEC63 STEAP3 NCR3LG1 ST6GALNAC2 ANXA3 ZNF567 ZCCHC7 LRIG1 DCAF5 PRKCE TMEM154 UAP1L1 TUBE1 DENND6B ZNF84 ZNF780B FNIP1 TXNRD1 PDE4D ALDH3B2 LRRN1 ANKRD11 CDKN1B DBN1 EYA4 CFTR FBXL16 HK2 FLVCR2 GPT2 LTBP4 CNST SRXN1 GLB1L RERG LMO4 INAFM1 STK40 NMNAT2 ZFP36L2 NFKBIL1 BLNK H2AC15 BBS1 ATP2C2 JDP2 ZNF493 ZNF740 GRPEL2 TCEA1 TEX19 MCMDC2 CRABP1 TRAM1 SLC25A39 MYO1B MCOLN3 EDEM1 RORA PDGFRL ZBTB3 BBOF1 ARFGAP3 KDELR3 TRIM8 CDNF SFXN5 CDK14 TMEM37 USP54 PMAIP1 SPEF2 ACADS BCAM GADD45A TAOK3 AUTS2 WWP1 TBC1D8 SLC25A45 THRB TMEM184A LSM14B ME1 COBLL1 FHL3 MAML2 B4GALNT1 FNDC3B PARM1 OSGIN1 HSPA5 NOB1 MED21 BCL6 NEDD4L IARS1 PYCR1 SERP1 ZNF275 SRPK2 FBXO32 CACNG4 ACKR3 CABYR SLC38A6 JUND TUBA4A CAMK1D OSBPL6 MATK SLC1A4 POTEJ HSPG2 CORO2A ZSWIM6 TRIB3 PPIB ORAI2 DYM CARS1 PRR15L BAIAP2 ZNF850 SGTB DNAJB5 ZNF727 CCNJL ZC3H12C ITM2C PRKCZ PRKAA2 EHF NRSN2 DCP2 ABHD2 STX5 AJUBA CCNG2 TCTA ZNF430 CYBRD1 SGSH MTHFD2 PDK1 CBLB RAB36 ZNF419 NCOA7 FBXO16 YPEL1 POTEB ANKAR RIT1 SARM1 FAM174B ALDH6A1 ZNF85 RUSC2 ZNF473 HSPA12A ARRDC3 TOM1 SLC25A36 GPX8 SLC33A1 TMEM116 SPATA6 FOXJ3 TSPAN9 PRKAR2B TSC22D3 RAB30 TARS1 MXD1 SLC35D4 CECR2 TCTN1 SERINC5 SLC1A5 ZBTB21 FLRT3 WLS SCARA3 BEST1 SGK3 CEP57 ZNF76 PDGFA MYADM GTPBP2 NPNT TES ZNF91 ZNF358 ZMYM5 FBXO25 SLC25A23 ERBB4 REPS2 C17orf58 PRKCA IDS IL6R DEPDC4 ZNF140 PLEKHA6 DNAJC3 TRIM4 TFF3 GCDH DNAJB9 SFMBT2 ARSG HIPK2 RBM3 MAP4 RNF144B SPATA2 LAMP3 AARS1 ARMCX3 ARSD BCL2L1 NRIP1 FOXO3 GRB10 RAB6A GAMT GAB2 PRKCH ADPRHL1 SPRY4 ZNF160 TMEM50B ADGRG1 ACTG2 CHID1 ABCC5 ATG13 PDE4B EFCAB13 KDM4A IFRD1 BMP6 TBL1X SFXN2 SLITRK6 PIM1 AHNAK HINT3 HSD17B12 RFFL CSRNP2 COQ8B MACC1 GCLM ABCB6 MBOAT1 RWDD2B MICAL2 CRELD2 GPAT3 CCDC110 DNAJB4 ERLIN2 FADS3 ZNF268 FAM86B2 CALR SLC7A1 OSTC SLC43A2 KIAA0040 MRPS27 EXT1 MDM4 KIAA0513 NEIL1 LPIN2 PACSIN2 ZNF141 BMP7 ATP8B2 ENPP1 MAPRE2 TMEM67 JUN ARHGEF2 ZNF716 PPP1R15A PRAG1 SPATA7 WIPI1 PEG10 C6orf141 SLC20A2 HSPA6 SCPEP1 PDIA4 FOXP1 GRINA NCKAP5 CBS ABHD4 SELENOM GRIK3 TCEA3 HLCS PGPEP1 TM4SF1 ERMAP TMEM209 TMEM150C SESN3 FECH MIA2 CLGN ZNF227 YARS1 THG1L HOOK2 LRRC8D PTPRJ ZNF664 CYFIP2 LIPH ACSS1 BDH1 SDC2 SULF1 SLC16A9 LZTFL1 SLC7A8 REEP6 SORBS3 SCD5 CNPPD1 ALPK1 AFF3 VAMP2 KIDINS220 AMN1 IER5 BEX2 CRY2 FSD1L CAMK2B CEBPG HSP90B1 PAG1 SOS2 CCDC170 SEL1L RAD9A DPP7 TKT HILPDA SNTB1 ZNF326 RPS3A LHFPL2 LCA5L ZNF98 IKBKG CPEB4 ETV5 SPRED2 CDT1 AGR2 CREB3L4 DUSP16 GRPR MAMLD1 ELL2 ZNF396 GPR143 SLC48A1 AAK1 MANF RUNX2 ARHGAP26 KCNQ5 AGBL5 EEF1AKMT3 EFHD1 SLC9A8 POTEF LIN7A TSPYL2 SLC35F6 PHYKPL RNF41 FICD ABAT GNAI1 ZNF416 SEC24D C9orf43 SLC25A37 CDK2AP2 TCAIM POTEE ATRNL1 PIK3R1 FKBP2 CCT6B CREG1 CBX4 SLC25A29 CDKL5 DNAJC4 NLE1 HOXB9 SMAD3 SLC7A2 AP1S2 ZNF26 ATP9A HDAC7 FAM167A PXK MAP1LC3B TESK2 RHBDD1 GTF2IRD1 CYP4V2 EHD2 GLMP RAB39B ZNF704 ERO1B MAPRE3 NR1D2 ERRFI1 KRT80 NAALADL2 PDIA6 RGCC LDLRAD3 ADGRE5 ELAPOR1 HSPA13 PIGL GPD1L SLC2A11 DENND11 SSPN STXBP5L SUSD6 DLX5 SH3GL3 LMLN MRGPRD RNFT1 CREB3L2 OSR2 ST8SIA4 SLC10A5 ZNF429 GPX2 RNF185 TJP2 SOX4 SLC29A2 SLC39A6 FAM117A SENP8 CNKSR3 KRABD4 MAP3K12 ZNF460 SGMS2 ECE1 SYVN1 PLA2G6 NDRG1 ZNF490 TMCO4 RNF24 AKAP9 XYLB SMIM14 CRIM1 DNAJB11 XRRA1 PRRT3 HDLBP DMGDH NUCB2 SDF2L1 TNS3 PTTG1IP PGD RAP1GAP2 ATF3 IGFBP2 PI4K2A ULBP2 NT5C2 WARS1 HLA-E PPIL6 UNC93B1 MOK ZFP90 MBD6 LYRM9 STOX2 GAB1 BRINP2 SLC31A1 RPS9 NQO2 SASH1 RNF187 SHMT2 CEBPB ABHD11 PER2

Column: 12935_2022_2542_MOESM8_ESM.xlsx-unique_genes_MCF7_GS_vs_CTR-Unnamed_8
Genes (245): KIF18B LSM1 OR5AU1 PHLDA2 EMC6 NOP16 CRKL HOMER1 HSPBP1 VRK1 LXN LAMTOR5 MRPS12 PTTG1 CMC2 TCF3 LY6G5C UQCRFS1 FBP1 GTF3C6 DHX15 TECTA INTS6L ITPRID2 CCNA2 MALSU1 JAZF1 PGP CLEC3A SMAD6 BCL2L15 SACK1D FLOT1 ATXN7L3 FASN TOP2A UBL5 CCT6A TBC1D3K TDRD15 SMAD7 WDR12 CFAP298 PCNA SNRPD3 KCNK2 MRPS17 SMPDL3A SEPTIN4 PDE4D SUV39H2 ARPC1A FGF9 KIFBP MYL6B PLOD2 CDKN3 INSYN1 FLOT2 MRPL20 CKS2 NSUN2 C9orf40 DNMT3B MUCL1 ELOVL6 C1QA GNL2 HIGD1A ELOB TRMT10C VTCN1 RNF145 POMP PIEZO1 GMNN GCA CTNND2 TRAM2 PPP1R10 MLKL TASOR ID3 MALT1 CASTOR2 SERTAD4 KIF23 SOCS2 CRYZ ANKLE2 FRK SELL MAD2L1 NUP205 DNAJA1 LTO1 NDUFB6 CLEC7A BUB1B DYNLL1 MMP13 TRAPPC1 RANBP1 SUPT20HL2 FBH1 RAB34 GEMIN7 H2BC14 AMD1 EDRF1 PSMB3 IER3 SRSF7 GTF2H5 SLC6A14 DNAJC9 PLBD1 PPP1R12A P2RY2 TRAPPC12 CFB PIN4 SHCBP1 ZC3HC1 ZDHHC6 DNAJB11 PABIR2 ATP6V0A4 B3GLCT LTV1 MRPL51 NDUFA2 COX7B KNSTRN CALML4 S100A13 PGAM1 SLC10A1 SAMHD1 NDUFB1 POP5 TMA7 EXOSC9 IFIH1 UQCR10 LBR FAM151B SLC12A2 HSPE1 CCNB2 NEK2 KPNA2 SYTL5 CENPW EMC8 PKIB PRKCD PCP4 SNED1 CUL3 PTGDR2 MELK IARS2 POLR2L IER2 AURKA FABP6 ARRDC4 NUBP1 PPP2R1B PSMA4 MYLK4 FUS NOP10 HMGN3 TUBGCP3 SMC2 ASPM TRAPPC4 USP47 CHUK POLR3G GULP1 CDC20 ANAPC7 KRT27 SRGN EEFSEC MRPL16 UBE2C SPINK4 BASP1 DIAPH1 FAM174A RCN2 CD59 SCIN SNRPG LDHA NDUFAF5 PLK1 SAP30L TEX30 TENM3 PDCL3 TAF5 FAIM POLR2H DEPDC1B C11orf91 CCM2 NDUFAF4 TXNIP CSTA PRAMEF2 ACACA CCL7 TM2D3 CLP1 ZWILCH CENPF TMT1A KNTC1 PHTF1 MRPL36 ATP2A3 SNRPD1 MICOS10 PCDHB16 APAF1 LTBP1 PCDHB4 SUSD3 JPT1 PSCA POLE TTI2 ID2 KCNN4 ITFG2 CCNB1 HPGD CHCHD1 CCNE1 ZNF106

Column: 12935_2022_2542_MOESM8_ESM.xlsx-unique_genes_MCF7_GS_vs_CTR-SAM
Genes (367): HOOK2 FHL3 ORAI2 CDNF STK40 ARFGAP3 RNF125 MEF2A CBS SARM1 DCBLD2 OSR2 FBXO32 DNAJB9 CDKL5 XPOT CREG1 NAALADL2 ZSWIM6 PRKCH ERO1B DLX5 CRELD2 LRRC8D TNFRSF10B ZNF664 SPEF2 SPRED2 PRRT3 SLC2A11 ZNF84 CDK2AP2 SUSD6 POTEF PRKCE ZFP36L2 DEFB109B FKBP2 SLC25A36 PGPEP1 NMNAT2 SGK3 ATP9A PLEKHG4 EDEM1 RUSC2 KRT80 TCTA SLC25A37 MIA2 TARS1 DEPDC4 ERMAP PLSCR3 ERLIN2 TBL1X AARS1 ANXA3 RBM3 ELAPOR1 ABCA12 TSPYL2 PER1 PDIA6 INAFM1 CALR EFCAB13 PARP8 SLITRK6 ST8SIA4 CYP4F11 RERG ZNF85 TRANK1 ECE1 TSPAN9 PTGER3 RNF41 PRNP CNNM2 TMEM150C GZF1 JUN DET1 SLC1A4 LDLRAD3 SEC24D FLRT3 LMCD1 C17orf58 CHID1 RAP1GAP2 DYM CDKN1A FOXP1 SFMBT2 SLC31A1 SLC39A6 IL6R SLC1A5 SERINC5 CYBRD1 NCR3LG1 LPP ABCB6 NEDD4L GMPPB ACTG2 KCNQ5 MOK SYCP2 MDM4 JDP2 PDE4D FAM167A TRAM1 NEU1 PACSIN2 NRSN2 PMAIP1 BBOF1 ATP8B2 BHLHE40 TXNRD1 ZNF490 RUNX2 ZNF460 PI4K2A SYVN1 SULF1 NOB1 TMEM209 MACC1 WDR45 MXD1 SFXN2 ARSG ARSD SLC7A2 CEBPG MATK PTPRJ CACNG4 NUCB2 BEST1 PRKAR2B RAB30 ZNF716 ZBTB21 CDKN1B ANKRD11 SGMS2 TCTN1 LTBP4 POFUT1 SRXN1 TUBE1 NPNT NIBAN1 ZNF416 SNTB1 PIK3R1 DENND11 SLC39A14 EHD2 ZNF419 IL17RE PDIA4 TRIB3 KIAA0040 GADD45A PLEKHH2 LRRC8C RAB39B CERS1 GP1BB ERICH2 FNDC3B EHF PHACTR2 ST6GALNAC2 PGD DBN1 HSP90B1 STC2 TCEA1 ZCCHC7 THRB OSTC CLN6 FYB2 ARHGEF2 MBOAT1 SIL1 KDELR3 DEPTOR TNS3 HYOU1 FNIP1 TMEM50B AJUBA MSTO1 SLC7A8 NCOA7 KIAA0513 DCP2 CBX4 MAP4 CCNG2 PDGFRL TNS2 TFF3 DYRK3 ZNF704 CDT1 ZNF473 BGN GRB10 ELP2 AFF3 EXT1 CDV3 SEL1L CBLB SLC25A45 SPATA7 CSRNP2 TMEM154 THG1L NCKAP5 ACKR3 PRKCZ ZNF275 ZNF567 LZTFL1 LIPH SERP1 ALDH3B2 NIPAL2 STEAP3 GAB2 FECH TMCO4 MYADM UNC93B1 LIN7A GPR143 LHFPL2 SCD5 COQ8B PXK RORA PPARD ADGRG1 PRAG1 XRRA1 ELL2 PRSS16 BCL2L1 GRPR AGR2 PDIA3 SLC35F6 RNFT1 OSGIN1 RNF187 HSPA5 YARS1 TMEM39A ARMCX3 ZNF160 TMEM238 FAM117A HSPA6 ETV5 DNAJC4 TEF MCOLN3 ERRFI1 ZNF674 TKT ATF3 UBE2H UGDH BAIAP2 MBD6 MAPRE2 REEP6 DNAJC3 CARS1 SASH1 STXBP5L TUBB3 SEC63 CREB3L2 AKR1C2 TM4SF1 ARHGAP26 EEIG1 NT5C2 SLC7A1 NRIP1 ZNF91 RWDD2B EFHD1 SDF2L1 MAML2 HSPA13 IARS1 TMEM116 FICD SGTB RIT1 SLC16A9 ABHD2 KCNK5 DUSP4 GRIK3 BCL6 MAP3K12 SIM2 MANF ZNF493 SOS2 SPATA6 AUTS2 MRPS27 HIPK2 CCDC170 SPRY4 EPHX1 LRIG1 GPT2 TMEM184A RAD9A LAMP3 GPAT3 PDK1 ENPP1 TES SHMT2 TSC22D3 INPP4B BAGE5 RFFL MTHFD2 NQO2 GTF2IRD1 CDON NR1D2 FBXO16 COBLL1 SH3BP2 CEBPB TUBA4A KDM4A SCARA3 SESN2 WARS1 PLEKHA6 ABAT ZC3H12C CCNJL PLEKHG1 MPPED2 ATP2C2 BMP7

Column: 12935_2022_2542_MOESM8_ESM.xlsx-unique_genes_MCF7_GS_vs_CTR-Unnamed_26
Genes (52): PLBD1 DLGAP5 DNAJC9 TMT1A CD59 INSYN1 LDHA DYNLL1 S100A13 CCNB1 CDKN3 PCNA MRPL36 HPGD KNTC1 EXOSC9 PPP2R1B SLC6A14 TXNIP ARRDC4 CKS2 ID1 CDC20 CCNB2 EDRF1 AURKA SMAD6 FASN MUCL1 PTTG1 IARS2 CMC2 PSMB3 UQCR10 VTCN1 KIF14 FLOT1 SRSF2 CLEC3A TAF5 LXN SAMHD1 FRK LAMTOR5 AMD1 RUMY1 CASTOR2 KCNK2 FABP6 ID2 NOP10 GCA
